Paper: PMC11717490
Gene lists read by software from the paper's tables and supplementary files (Rummagene). Names were converted to human gene symbols, whatever the organism studied; row order is not kept.

Column: PATH-265-146-s001.docx-0-Gene_symbol
Genes (20): CLTC, AP2M1, TRAF3, FRMD6, AFAP1, ABL1, FER, SAV1, UBAP1, NBPF3, PALS1, PTEN, TRAF2, AP2S1, DTX4, RAP2C, PPP6C, TMEM127, NF2, PDCD10
